Paper: PMC11724515
Gene lists read by software from the paper's tables and supplementary files (Rummagene). Names were converted to human gene symbols, whatever the organism studied; row order is not kept.

Column: 12964_2024_Article_2025.nxml-Table_1-Sirtuins_Subtype
Genes (5): SIRT1, SIRT3, SIRT5, SIRT6, SIRT7

Column: 12964_2024_Article_2025.nxml-Table_2-Sirtuins_Subtype
Genes (5): SIRT1, SIRT2, SIRT3, SIRT6, SIRT7
